Paper: PMC11118997 (part 2 of 4)
Gene lists read by software from the paper's tables and supplementary files (Rummagene). Names were converted to human gene symbols, whatever the organism studied; row order is not kept.

Column: 12931_2024_2848_MOESM1_ESM.xlsx-Table_S4-Table_S4_The_result_of_MR_analysis_and_sensitivity_analysis_for_IPF_susceptibility
Genes (2400): UCHL3, CD244, CYP4F12, CST7, ADAMTS6, ADM2, THBS4, TAPBPL, NOD2, ABCC4, FCRL5, DAGLB, S1PR3, COL9A2, ABCB4, ABL1, RPN2, PLSCR1, SLC22A15, COLQ, FASLG, CHADL, GFOD2, SCD5, EBPL, GPLD1, PDE6H, H4C12, NETO2, ALDH1B1, ADORA3, IL4I1, CST3, LY96, TUBB1, S1PR1, NAMPT, TRPM2, ALDH1A2, KLHL25, UGT2B11, ADM, MAP3K9, CSF2RB, KIR3DL2, UGT8, PDE6C, VN1R1, BCL2L1, COL4A2, EPHA4, MELTF, CYP4F2, TRPV6, CACNA1D, IGFBP3, EREG, SEMA3A, GPR68, SERPINB10, CACNB4, TULP2, GGPS1, MCL1, SMPDL3A, PRB3, FKBP9, VRK1, HLA-DQA2, ACTN4, EPHX2, SERPINB9, TNFSF10, ADAM17, IL6ST, SIGLEC7, BTN3A3, MANBA, PROK2, HLA-DPA1, PNP, PCSK5, PDE2A, AGGF1, MGST2, MASP2, LAMC3, GSTCD, CSNK1G3, IDO1, LAMC1, CACNA2D4, CCN2, BMPR2, OXER1, PIK3CA, RCE1, MAST4, RIOK3, PPIH, PPM1B, CD27, BMP6, KHK, IGFBP2, USP7, SPHK1, MMP28, HCN3, ITGA6, FFAR2, CA11, PODN, SOD2, ABL2, GPM6A, CNP, GHRL, CD200, BST2, KLRK1, PRKCA, ST3GAL4, BIRC3, CAT, DPP8, CD33, TSPEAR, TBXAS1, PARP3, CYP4F3, CLCF1, P4HTM, GPR135, XCL2, STK38L, COL11A2, TTN, TRPV3, FES, NAGLU, PKD2, PTPN13, DRD4, CALM1, PTGER4, FKBP7, HGF, PTGS2, MLYCD, PTGFRN, CYP51A1, SFTPB, KLHL30, CLCN1, CBR1, PMP22, CSNK1A1, BOLA3, THRB, L3MBTL1, TNKS2, CDC42BPA, CILK1, EXTL2, PGLYRP2, RPS6KA4, TYK2, PTPRS, PKD2L1, NLRP3, PREP, SLC12A4, ITGA2, FPR2, TKT, KDM4C, PDCD4, CRB2, CCNH, WNK1, GPR160, SLC22A31, COMT, NID1, SNCA, CRHR2, VAMP8, CYP4B1, KCNJ12, PF4, SLC12A9, NAAA, GPD2, RB1, CRIM1, SDC2, SLC5A10, RIOK2, CD86, GPR146, CHST10, MPL, LILRB4, CCNB1, RBBP9, VEGFB, FN1, RAD51, DBH, ATP1A4, ATP2C2, TNFSF13B, TNFRSF18, CAPN2, CTSB, CD300A, ITGA1, CBLN3, GFM1, ERN1, P2RX6, IL15RA, RNPEP, MC1R, GPBAR1, PRKD1, ALOX5, VKORC1, CCL28, CD59, MAPK9, LILRA1, CHRNA10, WNT10A, NR2F6, KBTBD7, DCK, CPT1A, CTBS, AXIN2, GSTM1, GYPE, PTGDR, PHKG1, DKK2, LPAR6, OLFML2A, RORA, BRSK2, LIG1, GYPB, PSMB4, NAGA, CHSY1, NECTIN1, PTPRF, CDH1, RASGRP3, STK39, RNASE6, ATP1B3, PMEL, CD47, DDO, SPACA3, GRK3, COL27A1, ACE, CD38, NR2C2, P2RX5, TCN2, CCNE1, PRKCSH, PRR4, COL7A1, FNTB, ICOSLG, COL5A3, STK3, MAP3K4, GNRH1, ACACA, PIM1, CD58, PAM, MLKL, PRNP, HSD17B11, ROR2, SOAT2, PRKCZ, CDH13, PARP4, IFI30, NOS2, OPN1SW, MAP2K3, DHRS1, GSN, DPP4, FBLN2, TP53, GIPR, HLCS, PPIL2, DPP7, LCN8, C5, SAE1, HLA-DOB, KCNG1, STKLD1, TAS1R3, ULBP2, ACVR1B, CFH, CD164L2, GPC2, BRD3, CD207, GRIK3, ITIH4, VCAN, CDC42BPG, PIP5K1A, IL33R, HRAS, CSNK1E, PRKG2, NECTIN2, FGL2, ANXA1, PRSS1, CREG1, DSTYK, BPI, S100A8, ERCC5, LYPD5, DYRK2, METRN, AZIN1, MLX, DGCR6, SRD5A3, MATK, GAS6, P2RY14, LY9, H3C4, CD40, EDN1, SERPINB2, SMN2, BSG, CAMK2D, PLA2G7, FLT3, ADORA2A, IFNAR2, CAMK1D, PARP1, STK32C, ABCA3, ATP2B2, DHRS7B, GPR55, KCNA3, TLK1, CYP17A1, EHMT1, CYP21A2, ABCA7, HMGCR, FBLN7, PRADC1, CRISPLD2, PLD2, PTP4A1, MCOLN3, WNT11, CASP7, HP, KYNU, C1QA, VMO1, PLGLB2, MYDGF, NCR1, MAP4K5, POLD1, THBD, COL4A1, CACNA2D3, JAG1, SLC22A17, CAD, CILP, KDM1A, EDN3, PTPRC, LDHA, ANXA2, LINGO2, DLK1, MAG, AMY2B, PAK6, PIM3, BCL2, CD274, CYP27A1, CHID1, BRAF, RIPK2, CCND2, GZMH, SCD, FLT4, SIRPG, CHRNA2, SLC7A8, TGFBR1, SRPK1, TXK, SEMA6B, BAMBI, NEK6, POLE, SLC12A3, ADAMTS13, LOX, SLC4A1, EGF, RORC, CD7, CYP2S1, CDC42, FNTA, CBR3, PTK2B, ERBB2, FMO5, LARS1, CASP9, S100A12, GNLY, IRAK2, UBE2N, UTP11, RIOK1, STAT6, ATRAID, GANC, CHST8, PDE3B, PTK2, GZMK, SCPEP1, SLC18A2, SCNN1D, TNF, PPIL1, C3, PDCD1, SLC6A13, LILRB5, GPR19, INSL3, CTSG, SCG5, PLBD1, GUSB, SLC47A1, PTX3, CDK3, MGMT, ANGPTL6, CAMK4, VSTM1, PRKD2, CTDSP1, GABRR2, CELSR3, PDE6D, NENF, HSPA5, SPX, LRP1, SERPINE2, TESK1, CD28, PLEK, STK25, FCRL2, MAK, ENPP5, TUBD1, PLA2G6, COL4A3, MINPP1, NR1D1, PTGFR, SEMA3C, DUSP3, OVGP1, ALOX15, SNRK, CD8A, CKLF, ATG4B, CCL3, PLBD2, ENTPD6, DNMT3B, CDK14, GP5, GABBR1, FCRL6, PEAK1, CXCL1, RETN, S100A9, SFRP2, IGSF11, MYO3B, VCAM1, NRBP1, GRK7, CEL, PDE4A, FDFT1, MAP3K7, SLC1A7, HCAR1, BIRC5, ESR1, IL7, EGLN1, MAP3K12, ITGA10, PDE5A, P2RY1, EPHB1, ITGA5, HRH1, ATP2C1, DHRS9, ITGA9, TOP2B, SELL, CDK12, TTL, SLC22A4, CTRC, KLHL2, ATP1B2, FMO4, SLC41A2, ITIH3, TRPM4, SULT1A2, GP9, P2RX1, ABCB8, HPX, ABCC10, PSPN, ST14, EPHB6, ITGB7, SLC27A1, KIR3DL1, P2RX7, COL13A1, SIDT2, PARM1, DHRS4, PTPN22, CAMK1, GPR161, PAOX, CD109, OLFML1, ARNT, SLAMF6, CRY2, GDF10, TIE1, LNPEP, TNFRSF19, NEU1, CCDC3, LPAR1, C5AR1, ADAMTSL4, SLCO4C1, CHUK, KLHL26, KCNQ1, CDH2, ADRB1, CD1A, STK17B, FGFR1, TMEM9B, TARS1, ABCC1, TUBB2B, LYN, CA14, CYP11A1, CTSC, SCN8A, JAK3, DCPS, UGT2B17, GPR65, PDE4B, PTGES, CCL3L1, RYR1, NID2, ADHFE1, CCNA1, ATP7B, TLR6, SLCO5A1, GLP1R, FKRP, UBA2, ADAMTS17, IFNG, NUP210, SCARB1, ASIC3, ADK, GALC, PTGER2, ADGRE3, TWSG1, LATS2, NR1I3, FGFR2, STK40, WNT16, PLCG2, CCR10, CD79B, HTRA1, LIPE, MMP25, TTK, SNAP29, CCR5, CD1B, ABCA2, ENGASE, HLA-DRB5, GAPDH, DPP9, IL1R2, ANTXR2, CNGA4, BRSK1, NAPSA, FOLR2, SPON2, CD14, CTSH, H1-4, ICAM1, PCOLCE, KIR2DL1, CNR1, CDK10, NEK10, SIRT2, TMIGD2, EIF4A1, FAM20A, SLC2A5, TMED10, ADAM9, PPARA, LPAR5, SIGLEC6, MERTK, FKBP1B, SPEG, GPR3, HS3ST1, IFITM1, POLB, PRSS36, KLHL32, SLC28A3, CDCP1, DHRS7, PRRT3, TGM1, VASH1, ORM2, IL16, SRM, SLC1A3, SLC44A1, MGAT4A, MFAP1, CD34, PDIA6, GDF11, JAML, CAPN1, SLC12A6, SLC22A16, SERPINB1, NEK9, PSMB6, LTBP4, ERBIN, CD53, CD63, KCNS1, MINK1, PGD, C1RL, PNMT, LRP8, ALB, COL23A1, BTNL8, SLC29A1, CACNA1A, F10, CACNA1I, EVI2B, ITPR1, LILRB2, FAM3B, ATP2A3, IL1R1, LAP3, GRIN3A, LEFTY1, PGLYRP1, TGFB2, TUBA4A, LMTK3, LPL, PIK3CD, FBN2, MPZL3, DHODH, SIRT1, VIM, GSTT1, GRK4, RAF1, PCOLCE2, GALNT1, TRIB3, GSTM5, KISS1R, H4C16, NELL2, MYLK, LAMB3, ALCAM, ATF1, RTN4R, DHRS4L2, ALDH2, CALU, TNK2, PDE8A, P2RX4, ALOX5AP, DPEP2, DOT1L, VCP, GPR153, PDGFD, GPA33, RANBP2, C4BPA, RAMP3, BTN3A1, PPID, IL12RB1, S100B, CHL1, PTPRJ, PDGFB, IL27, SLAMF8, KLRD1, KCNK13, NMT1, GPX3, MAPKAPK5, CD300C, FUCA2, TPSD1, POR, IL17RC, NCOR2, COL4A4, TUBG2, KLHL36, CD96, ECE1, IKBKB, NFKBIA, S1PR2, UGGT1, TNFRSF9, SPOCK1, THNSL2, KCNJ11, TAFA1, JAM2, HBEGF, CEACAM6, CLSTN1, ACVR1C, TXNDC12, STK32B, JAM3, NEK11, GPR42, TNFRSF10A, PTGDR2, TUFT1, KLHL3, ACACB, SLC40A1, LOXL3, KLHL22, CHGB, ITGAV, S1PR4, PDIA3, IL18BP, PLA2G2C, MAP2K5, PPOX, CACNG6, SMG1, PSMB9, PRP4K, TLR4, SIGLEC5, RNLS, FSTL1, DHRS12, HSPH1, CSNK1G2, CATSPER2, KBTBD11, NLGN2, CATSPER1, SNAP23, ERP44, RELT, CES1, ABCG2, LTA, ADAMDEC1, UCHL1, MGAM, RLN2, PSMB10, MAN1B1, LEAP2, LRRN1, FCGR2A, PRSS22, TLR10, PLA2G12A, COQ8B, FNDC5, AKT1, TNFRSF21, SLPI, PPIL6, AURKA, ITIH2, CHST11, CD52, STAT5B, SYK, IL10RB, FURIN, NT5E, HDAC7, ESAM, ABHD12, SLC5A11, KARS1, CDK9, GRM2, PSAP, HDAC1, GSR, HIF1A, NISCH, ENPP2, CD320, GPR20, CDK18, HMGB1, CACNA1C, FGF17, QSOX2, CHI3L1, CD46, CD300E, SPINT2, ADH5, CYP2J2, MAPK8, RARA, TMEM123, CR2, NDFIP1, TG, SELP, PRKD3, GPR183, HPGD, PROC, EPHA10, MADCAM1, SBK1, SERPINB8, ABAT, CCNT1, XYLT1, LMTK1, DST, SLC12A7, ALOX15B, TFRC, LAMA2, SLK, FCRL3, CETP, GAK, MR1, SERPINI1, IL2RA, TGM3, TF, CNDP1, CYP2E1, KCNK6, CPA3, FGFBP2, FGF2, CA13, NEK1, KCNA2, TGFA, GRIN3B, MAN2B1, ZP3, SGSH, TCN1, IGF2R, PRKCI, CD22, IFNGR1, KLHL20, MBNL1, EIF2AK3, IL23A, MAP3K13, RXRA, ATIC, PDE4D, NUP62, PKN3, KCNJ15, CA8, ACVR2A, GLUL, PTPN12, SLC19A1, APOBEC3A, IFIT1, ECRG4, GSK3B, VIPR1, ITPR2, PASK, LTBP2, CCL8, TNFAIP6, MASTL, IFNGR2, TSPO, GALNS, IL18RAP, NAXE, LAMP3, VIT, HMOX1, CISD1, BMPR1A, SLAMF1, STIM2, ENHO, XBP1, RIPK4, C8G, HCAR3, HDAC4, MUC4, XCR1, TM4SF1, ACP6, LILRA4, PIP4K2C, PHKG2, HILPDA, GUCY2D, FKBP1A, PRG4, ITK, FLT1, EFNA1, CTSS, RARG, DCT, RPS6KA1, LRRK1, KCNH8, PDE7B, SIK3, SPOCK2, SRPK2, BMP1, SLC9A3, KLRC1, ABCA13, MAP3K5, FAM3C, ILK, HPGDS, CCL5, GRIK4, PPIA, COL5A2, TPO, P3H1, TSHR, IGLL5, ALDH1A1, CYTL1, KLKB1, VDR, SULT2B1, EMC10, PSMB1, SEMG1, TREM1, LGALS1, SCGB3A2, LEPR, EEF2, FER, C1QB, CD48, TLR5, CCND1, CHRNB1, DNAJB11, FCRL1, AMD1, CCR2, CHST2, PLXNB1, CYB5R3, TRPV4, KRT18, OBSCN, ACVRL1, FCAR, CRTAP, HSD3B7, CDKL1, TUBA1C, INHBB, F12, TEX14, F2R, TRAP1, RTN4, BACE2, MMEL1, ROR1, FYN, CXCR1, HLA-DRA, CPT2, GALE, HAGH, TNKS, BTN3A2, ACKR1, AURKC, PPT1, RRM2B, F11R, TNFRSF4, TOP1MT, CD300LF, SULT1B1, CGREF1, NUAK2, DMPK, TNNC1, SUMF1, CASP8, SRC, IL7R, GPR18, EPHX1, AURKB, PSEN1, SMC3, CA6, IGFBP7, GZMA, TAOK3, IL6, LPAR2, CX3CR1, H3C2, MMP1, TUBA1A, BMP2K, SLC29A2, KCNQ5, BRPF3, RELA, LTBR, CALM3, MMP24, ERP29, IMPA1, TPCN2, MGP, PTPRN, KCNN3, CFD, LILRA6, GSTA4, C4B, ACP5, AGER, MAP3K14, PRMT3, LAMA5, PLAT, TNXB, IL24, CARM1, GPR83, CYB5D2, SLC3A2, HSD17B14, OLFML2B, MAP3K6, LPAR3, MMP14, CTNNB1, DNMT1, TUBB, SCN4A, STK17A, SIRPB1, LMAN1, OAS1, GDF7, ALDH8A1, HLA-C, MARK4, IL17RB, KCNK7, ABCC5, TAC4, MPO, GZMB, HEXA, TOR2A, LGALS9, LSS, KSR1, ENDOU, LAD1, DHFR, MAPK6, TUBE1, CCR1, TBK1, ULK4, PRKCE, SMO, ITGAX, KLHL18, MAP3K8, NKTR, NR1I2, GPR25, LRRC4, GPX4, TNFSF12, PPIL3, PPAT, UQCC3, LIMK2, LRG1, PCYOX1L, PPME1, ALDH3B1, LGMN, CCR9, HIPK2, BST1, MFNG, EHMT2, AGPAT2, COL6A2, POGLUT1, KLHL5, GSTO1, MANF, CPA5, PDE8B, SLC5A9, ACVR1, ATRN, COL9A3, LYG1, HSP90AA1, FARS2, NBL1, TNFRSF17, TBXA2R, ACTN1, RPS6KB1, ATM, TNFSF8, SFN, TPP1, LYZ, SDC4, PDZD2, MAPK3, MMP17, IFNAR1, TRPV5, CHST13, SLC22A5, ADA, YES1, TAC3, PTPRA, C2, SPARC, ALDH16A1, FCGR2B, FBLN5, TGFBR2, MAST3, EPHA1, MOK, TXNRD2, ADRB2, RPS6KA5, FBP1, EDAR, KDM4A, COL26A1, TACR2, FGF9, TNFRSF11A, SENP7, PLA2G4A, GPX7, BTD, PEPD, PSEN2, EPHB2, CD300LD, RXFP2, SLC16A1, JAK2, VSIG2, ABHD16A, LGR6, TNFSF14, TNFRSF1A, EGLN2, PTK7, ALDH5A1, F13A1, DNMT3A, KEAP1, HLA-DPB1, FPGS, S1PR5, PROCR, ODC1, TUBB4A, IFNL1, CDK2, TPBG, PLOD1, KLRB1, PPIF, SLC18A1, EIF2AK2, JAK1, TPH1, CDK6, TNFRSF10C, PI3, PLD1, FCGRT, TESK2, VCL, PRKCH, BOLA1, IARS1, ATP1B1, EPAS1, MAP2K1, CLK4, ARSG, DNASE1L3, SLC7A7, CTLA4, SDR42E1, ENPP3, BPHL, GART, CYP24A1, PIK3IP1, STK11, IL17RE, HSD17B7, DYRK1B, LIPA, KIF11, SCN3A, SRD5A1, HKDC1, DUT, TPMT, DHFR2, REV3L, SLC6A20, PLK1, PTGIR, ADORA1, CD37, GPR84, IL18R1, BCAT1, TRPC3, ITGAE, CD151, MAP4K2, PTPRB, AMPD3, MS4A1, LACTB, CXCL10, GGCX, BMP4, CCR8, P4HA1, SAMD1, STK33, CACNA2D2, MMP19, MMP15, HSP90AB1, PDF, SLC6A19, SFRP1, STK35, APOL1, BCL2A1, CMKLR1, AEBP1, LOXL2, PTH2R, TTBK2, NTSR1, PIK3CG, AMH, SLC6A16, MTOR, PIK3R1, PON2, MAP2K4, RSPO4, REG4, HTRA3, ALDH9A1, NAT1, COPA, SCN5A, TSSK6, HIPK3, GPR17, CDK20, RPS6KA2, ZAP70, MITF, SARAF, CAMKK2, KCNC4, H1-2, CCL3L3, PINK1, SERPINE1, GNAS, KIR2DL3, SCNN1A, SMPD1, STYK1, KCNT1, KDM1B, CD209, MAP4K4, ABCG1, AQP1, GPR15, CD200R1, PPWD1, SLC7A5, STAT1, ULK1, ESR2, KIR2DS4, IL18, IL12A, EPHB4, ITGB1, PIGF, CXCL8, BMP8B, PIGT, SELENOP, PDE9A, SLC22A14, KCNK17, MAPK7, HDAC11, LEP, GPR85, ADAMTS10, PRSS53, CHRFAM7A, CCL2, GCLC, CASP3, CORIN, ABCC3, NPPA, ITPR3, EMILIN2, GPNMB, OCLN, CD247, PCSK6, APOA2, PTPN7, ATP2A2, ASIC1, TUBB2A, CD101, CXCL6, CAPZA1, KLRC2, PLXNC1, ABCA1, ATG4C, COL17A1, MAPT, MAP3K3, CYP1B1, GLB1, NMB, COL10A1, CELA1, FLRT1, KL, ANG, SIGLEC11, IMPG2, ROCK2, SLC5A3, MAP2K2, CD6, KCNB1, CTSW, KLHL35, FSTL3, TNFRSF1B, CSK, TNFRSF13C, NRG1, APH1B, PSMG3, TNFRSF10B, CD81, PSMA4, PDE6B, TRPV2, SERPINB6, DNASE1, MVD, FCN1, CCNE2, KAT2B, ITM2B, EIF4E, CDK5R1, PSMB5, ADAMTS8, TXN, FKTN, CD302, GRIK1, DYRK1A, UPP1, MFGE8, CCR3, THBS2, CSNK1D, IL4R, HDGF, RET, CD93, SFRP5, CPM, SEMA4B, CACNB2, CSNK1A1L, SORD, ABCC2, MUC1, ACRBP, LILRB1, CD164, SIGLEC9, KLHL27, H4C8, CPQ, PKN1, PAK1, CD72, RLN1, ELOVL6, COL6A3, CD4, SF3B3, ENPP1, EFEMP2, CR1, PLK2, MATN2, UPK3A, MMP9, SLC9A1, GPR75, SFTPD, FAM20C, ARSA, TRPM6, CD3E, EPHB3, PAK4, WFIKKN1, PDK1, GCK, DAPK1, CSF1R, KCNJ2, MPZ, LAIR2, FKBP4, H3-3A, CNGA1, PDE6G, GRK5, AKR1C3, IL20RB, PDE1B, TNFRSF13B, ITGAD, GBA1, CHEK2, GANAB, GGT7, UMPS, CDK13, CDC7, NR1H3, LTB4R, NUAK1, GRN, DAPK2, P2RY6, CCR7, TGFBI, TNFRSF10D, UGT2B28, DPEP3, MGLL, HLA-DRB1, STX1A, TRPC6, RNASE1, TECTA, POMC, HPD, H3-3B, SLC67A1, TNFSF4, ADAM10, NQO2, COL19A1, RYR2, PIP5K1C, C1QTNF6, WNK2, CD44, HABP4, SULT1A1, VRK2, QPCT, PRKAB1, H1-0, CRTAM, KCNH3, PLGLB1, CD226, SOD1, LCAT, SLC12A2, THRA, PRSS3, ADAMTS4, MTAP, CACNA1H, ATP2B4, RTN3, CD2, PIK3R4, RHCE, PLAU, AHR, CD83, AOAH, CHST12, CASP1, MGST3, MAST2, KDSR, TIMP2, COL15A1, RGS12, SIGLEC10, ELANE, CD1E, HSPG2, ADGRL1, LILRA3, SHISA2, SLC24A1, DKK3, FUCA1, AKR1C2, BRCA1, FCER1A, BCR, GPI, MAPKAPK2, PRKCD, CDK17, VPREB1, SCGB3A1, BCL2L2, IL34, CYP2U1, GNS, ACVR2B, RIPK1, SLCO3A1, PLA2G15, EMID1, SECTM1, ST3GAL3, AGA, LILRA2, TGFBR3, CRISP2, CYP46A1, RPN1, DEAF1, CLCN3, SLC22A3, SIAE, FCRLA, HCK, LTB, LTA4H, GFM2, DDOST, DGAT1, SEMA4D, STAT3, MAPKAPK3, OPN3, ABCB1, CYP2R1, KCNQ4, HSPA1B, PVR, PPARG, TLR9, PI16, F7, OGA, NOTCH2, ANGPT1, FGR, HPSE, CHRNE, CD177, PSMA2, TRPV1, CYP2C8, FXYD2, SLC12A1, CLEC11A, GGH, GPR141, MMP11, NR4A2, AXL, LRPAP1, PTGS1, SERPINF1, TGM2, GFPT1, LGALS3BP, ESM1, TLR3, NCSTN, EGLN3, FKBP2, LRRN3, SCP2, CYP26B1, TNK1, KCNA6, SPINT1, HDAC3, NR6A1, PF4V1, MAP4K1, ITGB3, IL40, PLA2G4B, CACNA1E, MUC16, EPDR1, PRF1, EIF4H, CDK4, EGFL8, COQ8A, FAAH, PZP, KLHL12, DRAXIN, ALPL, MSLN, LIPM, ICAM2, PTGDS, KLHL24, XCL1, CD8B, CD3D, ANPEP, GNPTG, CYP4F22, PSMB7, CTSZ, HSD17B1, MDM2, CCL4L1, SIGMAR1, KCNG2, EIF2AK4, LIMK1, YARS1, KLHL7, CES4A, IL15, NCAM1, NEK4, YWHAG, SCN9A, VWF, NCR3, PIK3C2A, ADAMTS5, SLAMF7, CELSR1, LRRK2, GSTM2, WDR1, NMUR1, WNT10B, RHD, PIK3C2B, CPXM1, DAGLA, F5, CXCR6, SERPINF2, STK36, CDA, SERPINC1, FSTL4, PCSK7, THBS3, BCAM, ADA2, SIK2, CD160, CTSF, PTPRG, IGFBP6, SUCNR1, CPT1B, CDK7, ACP2, PRR29, NECTIN3, NEK3, WEE1, IL6R, PSMB3, HTR3B, PARP2, TAF1A, CDC25B, TNFRSF14, MCHR1, ALDH7A1, MCOLN1, FASN, HRH4, LTF, CCL25, CLEC10A, ADAMTS1, MARK2, NUCB2, CALM2, CNR2, CCR4, ALDH3A2, WNT5B, ICMT, LIPH, TRPM7, KCNE1, EDEM2, GUCY1A1, MGST1, HNRNPA1, SLCO4A1, LDLR, PTK6, IGFBP4, ERAP1, GPX2, CD9, ADAM8, PRSS33, OVCH1, ATP2A1, MARK3, ERO1A, TFPI, HTT, RNASET2, STK4, MSR1, PDE7A, KLHL9, SSTR3, FCGR3A, CDK15, NR3C2, RPS6KB2, BLK, INSR, CAMK2G, CD82, NUCB1, KMO, PIK3C3, IL10RA, AGRP, MYLK4, MPI, PLTP, ENC1, TRPC1, ST3GAL2, TIMP3, SCN2B, FCGR1A, CD1C, GSTZ1, RRM1, SIK1, CXCR2, ADAM23, KBTBD2, ICAM3, CCR6, TEK, PIP4K2B, CTSD, LIPC, PRKG1, PRCP, NR2C1, DMKN, GPR35, ANGPT2, HSP90B1, PLAUR, UTS2, RNASEH1, LAG3, GPX1, BICD1, TXNRD1, PXDNL, ACP3, CALCRL, ADAMTS2, APP, CA4, ADGRE2, HYAL3, VAMP2, SIRT3, NOG, HIPK1, COL24A1, VIPR2, CYSLTR2, PSMB8, SRGN, PHOSPHO1, METAP2, TFF3, NRP1, SLC5A6, PSMA7, CD300LB, COL18A1, HLA-A, DEFA4, CDK19, THBS1, STK38, GALK1, EPOR, ADGRG1, GUCY2C, COL5A1, C1QC, ALDH4A1, IL21R, TNFSF13, PROS1, PPP3CA, GSTM4, IKBKE, NEK8, SGK1, COL6A1, SELENOS, RIPK3, GBA2, MAPK13, COXFA4, SELPLG, HTR3A, STK24, CXCL9, FOLR3, BLM, PIGK, TYMP, FBN1, GP1BA, KCNJ10, KLHL8, APOBEC3G, MAP3K1, CTSA, B4GALT1, SLC15A2, CLCN2, LY86, JUN, VSIR, NCOA3, ITGB5, SLC39A6, TEC, PIN1, TPCN1, CELSR2, SIGLEC12, SERPING1, FGFR4, AIMP1, KLHL23, SIRPA, DEFA3, HNMT, DAPK3, FAS, CD5, BACE1, MAPK14, KLHL21, PSENEN, CSNK2A1, COL8A2, HDAC10, LRRC4B, H4C5, ACP1, ADAM28, CRELD2, ITGA3, F2RL1, IL32, LIPN, KALRN, SENP6, MAP3K10, SLC22A1, ECM1, CRISP3, FPR3, FPR1, CDK8, TM2D1, IL4, FCER2, KCNN4, IRAK3, ADORA2B, TNFRSF8, ALOX12, SLC11A2, WNT7A, ORM1, DNPEP, CCND3, VEGFA, ROCK1, KLK14, IVNS1ABP, IL11RA, LAIR1, PTAFR, CAPNS1, PTPN2, NPC1, SMPD2, CCRL2, NCEH1, CD36, BRD2, MAPK11, KLK1, RECQL, PROZ, MKNK1, MMRN1, FGFRL1, NR3C1, GDF9, IL12RB2, KLF5, SLC6A9, GPR162, DAG1, PPIG, LMCD1, SCGB1C1, COCH, GZMM, LMTK2, DHRS3, CDKN1A, PRKCB, PPP5C, STK10, MAPK1, QSOX1, SOAT1, SSR1, P2RY12, DYRK4, CACNB3, CXCL5, DCLK2, NPTX2, EFTUD2, DPYD, KCNH2, CD180, AKT3, SLC2A4, MST1, CD1D, IMPA2, GRIN2D, SLC29A3, STAT5A, OPRL1, TNIK, ITLN1, COL1A1, EFNA5, TUB, TRIO, EP300, F2RL3, LCN2, ITGB2, EIF2AK1, CYP2D6, IGLL1, GYPC, CDC42BPB, GSTK1, ENG, ABCC6, FST, KBTBD8, ST6GAL1, GSTM3, BTLA, CHRNB2, IL1RAP, ASGR1, ANKK1, H3C6, TDP1, NRXN1, HEBP1, PLIN2, TEX101, GLIPR1L1, NGFR, SLC6A12, SMAD3, CHIT1, LGR4, CD84, IL1B, VAMP1, VKORC1L1, CA2, HSD17B3, MAP3K11, GGT1, APAF1, GREM2, NQO1, IL2RB, SQLE, METAP1, MBTPS1, FAT4, SLC2A1, ITGAL, GPC1, NEGR1, FCGBP, FKBP11, TMED9, PGGT1B, IMPDH1, CHI3L2, USP47, WNT3, CCL4, NAE1, H6PD, CAMKK1, THSD1, GALNT2, PGF, CCL23, BAD, NOS3, KLHL33, CPAMD8, TNFRSF25, DDR1, AKR1C1, FKBP15, FGFBP3, FOS, IGSF8, GDF15, PDCD1LG2, LDHB, RYK, GPR171, CASP6, PRKAA1, FFAR3, FZD3, TGFB3, BMP2, NOTCH4, PDGFC, CD3G, SGK3, DLD, ME1, PRKCQ, MAP3K2, HSPB1, S100A13, GAA, TLR2, C4BPB, IL17RA, LMNA, CASP2, IGF1R, IRAK4, HTR6, RAMP1, CSF3R, PXDN, ADAM12, PPIE, RNASE3, GSS, LAMB2, APEX1, ST3GAL1, PKD2L2, KLHL6, CXCL16, GLO1, ACLY, MRGPRE, ADGRG3, CSNK1G1, IGF2, C6orf120, NOD1, HFE, SPP1, IK, SLC6A6, TK2, KLHL29, PLAA, MMRN2, BMP8A, LTB4R2, SPINK2, GMNN, OXSR1, SMPDL3B, IGFALS, CR1L, ICOS, GYPA, TNFAIP2, CD68, HLA-B, MCOLN2, TMED1, TUBA1B, LY75, PTP4A2, DHRS13, RNASE2, PAK2, NFKB1, FCGR2C, HLA-G, IL1RN, C4A, ISG15, CD70, PTPN1, OLFM4, KCNMA1, GAN, CDC25A, ULK3, SERPINA1, MIF, PYGL, ITGA4, DERL1, TAB1, FFAR4, ITGA7, LILRA5, NR1D2, SPN, NAALAD2, AKR1A1, CD55, ITGAM, CAPZA2, GPR27, PRLR, OXTR, CLEC3B, P2RY13, APH1A, LTBP3, PLK3, RPS6KL1, KCNC3, HAPLN3, KCNK5, GGT5, NTNG1, PSMB11, NOTCH1, ERBB3, LGALS8, CCL4L2, CTSK, QDPR, BIRC2, AKR1B1, UHMK1, ULK2, PPARD, MKNK2, RTN4RL1, TPSAB1, PRPF4, GRK6, TSG101, UGCG, PCYOX1, TYMS, APOM, PSMA6, CYP4V2, CSNK2A2, IL10, MME, FCGR3B, P2RY2, PRTN3, TUBB6, NEK7, PIK3CB, GSTO2, ENTPD1
